Paper: PMC10156813 (part 1 of 2)
Gene lists read by software from the paper's tables and supplementary files (Rummagene). Names were converted to human gene symbols, whatever the organism studied; row order is not kept.

Column: 41467_2023_37951_MOESM5_ESM.xlsx-Gene_sets_hep_and_duc_identity-Ductal_progenitor_identity_C7_Aizarani_et_al_Nature_2019
Caption: means. First, we assessed similarities by performing correlation analysis based on whole transcriptomes (Fig. **3**)  Supplementary Data 3
Genes (218): CTBP2 CTDSPL ITGB8 DSP FGFR2 ANXA13 DCDC2 CLDN7 FAM110C EPHA2 FZD1 ELF3 AMOTL2 PKHD1 SPATS2L COBL CFTR MYO10 CHST9 SDC1 PARD6B LLGL2 ITGB5 WWTR1 MYRF CD59 CRYAB CTNND2 PAWR CLIC6 PLXNB1 LAMC2 BCL2L1 SFRP5 ANKRD1 LAMC1 KIF12 RAB3IP CPM HOMER2 PERP KIFC3 CLDN1 SPP1 SYNJ2 TOB2 GLIS3 ACTG1 ERBB3 LGALS4 SHANK2 CHST4 CXADR MYO1C SLC6A19 ITGB1 PLEKHB1 GOLM1 BICC1 VEPH1 ANXA4 FAM171A1 CLDN10 WWC1 CCND1 BMP2 TOB1 SNRPN ACTN4 CDC42EP1 DDR1 LAD1 SHROOM3 PTPRF CD151 EGR1 MYADM ARRDC2 THSD4 AQP1 CDKN1C NIBAN2 EPB41L1 TP53INP1 CLDN3 NECTIN2 KRT19 SOX4 SPINT2 CXCL6 TTN CKB TNFRSF12A EPCAM WEE1 NEDD4L AKR1C2 CAV2 GDF15 FXYD2 NUAK2 CCDC198 ERICH5 CLMN LAMA5 PTPRK S100A14 SORBS2 WNK2 ALKAL2 VEGFA ANXA2 LIF ANXA5 FOXA2 RBPMS NFIB SLPI SPINT1 SCD5 AGT TPM1 SLC37A4 GTF2I RAP1GAP ALCAM TM7SF3 AFDN TACSTD2 CD24 TPPP3 ANPEP LRP10 FSTL3 RHBDF1 C1orf198 MUC6 DSTN CCN1 C12orf75 LGALS3BP CALM2 SERPINA5 SLC12A7 PLXNB2 SOD3 WFDC2 CXCL8 ONECUT2 KRT7 CCN2 RASSF4 KRT8 MMP7 ZFHX4 TMPRSS2 PWWP3B GABRP TM4SF1 C6orf132 COL27A1 KLF5 ATF3 SLC17A4 LAMP2 ATP1A1 TRNP1 ABCC3 GSTP1 FGFR3 TPM4 SDC4 PPDPF BEX3 ABLIM1 BACE2 BIRC3 CREB5 DSG2 S100A6 SOX9 CLDN4 CDH1 CNOT12 PTPRD SCGN SLC12A2 PMEPA1 ANXA3 ZBTB20 TEAD1 MAGI1 MAFF ALDH3A2 SLC5A1 SH3YL1 ENAH CRIM1 FAIM PROM1 ATP1B1 CYP3A5 TESC KRT18 KCNJ16 VCAN CITED4 PBX1 DEFB1 SLC4A4 NFIC SPTBN1 OCLN EMP2 NR2F2 TM4SF4 CAMK2N1 NHSL3

Column: 41467_2023_37951_MOESM5_ESM.xlsx-Gene_sets_hep_and_duc_identity-Hepatocyte_identity_C11_Aizarani_et_al_Nature_2019
Caption: means. First, we assessed similarities by performing correlation analysis based on whole transcriptomes (Fig. **3**)  Supplementary Data 3
Genes (293): LEAP2 ANGPTL3 UQCRQ ALDOB ABAT HGD PBLD DHTKD1 ACADM GADD45G CFL2 ITIH3 PTMS EHHADH TMBIM6 SLC10A1 ATF5 ADH1B CYP2E1 CFHR3 CFHR1 HAL ALDH1A1 SELENBP1 GOT1 MST1 APOA1 C8B PEBP1 AKR1C4 MT1X HPGD MLXIPL VTN ALB SHMT1 CYP2A13 SLC27A5 GRHPR SDC2 AGT GPT2 CPS1 PROZ ATP5PF CYP2B6 MAOB A1BG BCHE ECHDC2 G6PC1 RGN CYP8B1 GNMT APOB PCK2 APOH FMO5 UGT2B4 BHMT AGXT A1CF IGF2 MAT1A PPP1R1A SPP2 PROC SLC22A1 HLF APOM AADAC GBA3 PRDX6 GADD45A LECT2 PLG BKGD SLC27A2 CFI AKR1C1 GGH MSMO1 SLC13A5 PPARGC1A ALAS1 UGT2B7 C9 F2 KNG1 PON3 RCL1 DPYS GATM PLIN2 SULT2A1 VNN1 CES2 CALD1 IGFBP2 C4BPB CYP2C19 CES1 MTTP ALDH1L1 HAO1 MYO1B SCD CMBL ACAA2 ADH4 MT2A HPN MT1M MMUT C1S FBP1 ARG1 ASGR2 PDK4 HSD17B6 AR ITIH1 TMT1A ALDH7A1 ALDH8A1 AHSG HPR APOC4 GLYATL1 C5 BAAT ACAT1 UPB1 APCS NADK2 HAMP ANG PSAT1 FTCD SORD KLKB1 FABP1 AKR1D1 ZFAND5 PROX1 SERPIND1 ERRFI1 C2 MBL2 LIPC BHMT2 CAT APOE TF CYB5A SLC2A2 ADH1A ADI1 HRG SERPINE1 SDS SDC4 SERPINF1 AFM FGA CXCL1 CYP3A5 PAH PTGR1 GSTA2 CYP27A1 SERPINA1 CFHR4 MGST1 CYP2C8 FMO3 CPB2 SERPINA3 C8A PHYH CYP3A4 HSD17B13 PON1 ASGR1 RARRES2 SMIM14 AOX1 CPN2 PTP4A1 TDO2 SLC7A2 INSIG1 ABCA1 FN1 ALDH6A1 AQP9 BNIP3 FGB C6 ECHS1 LRG1 EPHX1 HSD11B1 CBR1 IDH1 TAT C1R RBP4 MTHFD1 F5 ALDH2 GC HPD IL1RAP GLYAT OAT ASS1 RIDA CFH UGT2B10 CLU PIPOX CP GYS2 ACSM2A ORM2 SERPINC1 F12 CFB APOC3 SCP2 GSTA1 CYP1A2 ACADSB C4BPA ENPP1 PRDX3 SERPINA11 COBLL1 HMGCS2 ADH6 C3 SOD1 CYP4F2 ELL2 HAO2 HPX MT1E ITIH2 FGG CDO1 UGT2B15 PRG4 DECR1 AZGP1 AMBP APOF APOC1 TLCD4 TMEM176B PGRMC1 CYP2C9 TTR IGFBP1 UGP2 APOA5 SERPINF2 PCK1 SLC39A14 RETREG1 HP MTHFS MT1G NNMT CYP4F3 ORM1 KLF15 F9 ACSL1 MT1F DCXR CYP4A11 APOA2 RHOB HAAO ACSM5 TMEM176A SLC38A4 PCBD1 SERPING1 GHR FGL1 GLUD1

Column: 41467_2023_37951_MOESM5_ESM.xlsx-Gene_sets_fusion-FLC_tumor-Upregulated_genes_fusion-FLC_tumors_log2FC_0_5_and_p-adj_0_01_Hirsch_et_al_J_Hepatol_2020
Caption: means. First, we assessed similarities by performing correlation analysis based on whole transcriptomes (Fig. **3**)  Supplementary Data 3
Genes (1956): UNC13A SPOCD1 HYAL2 C12orf75 RBP7 RHBDL2 ZNF738 CKLF PLXNA1 RNPS1 ABL1 PLPPR2 FMNL3 UGT2B11 GBP2 TWIST1 LEF1 TMSB10 SHISA3 PRR15 MTHFSD EFEMP1 CRMP1 ECEL1 FAM217B PGP YIF1B PARVB MROH1 SEMA5B RTL8C GIPR MPV17 ADGRA2 PRDM15 MAPKAPK2 RASD2 GPR4 RPS6KL1 ERBB2 CDK1 HSPA12B SNRPB LIPH SLC16A14 AHNAK2 CLEC14A FICD FA2H IRX5 CACNB3 SERTAD3 TPM4 LY6H FLOT2 YBX3 EVA1C MANF MLLT1 CENPM RPUSD1 VIM TMA16 IRX3 FNTB NPY5R NIBAN2 COMP SPA17 RELL2 SEMA3F TMEM250 PODNL1 FAM43A ABCA12 CCM2L JRK EOGT MED27 LMNB2 USH1C STK10 GHRHR FBXW9 IFFO2 SNAPC2 OPN3 SLC38A6 SLC39A13 ALPI CPLX1 FAM53B CDKN2B RHBDF2 NME2 LOXL2 TMOD2 SPINK5 MYO7B GALNTL6 TMEM144 AURKA SYT11 PNMA1 KCNF1 MAFG PFKP SLC6A17 PUS1 TMEM88 SLC33A2 DCX ROR2 COL22A1 PPP1R35 OSBPL7 TRPV2 BBC3 SFRP4 NEB SDF2L1 GALNT12 PLK1 CAMK1D MUC13 NHS PALD1 SMCO2 MOB3A C20orf204 PPARD NRK OSR1 DERL3 TTYH3 EID2B WFDC2 PHLDA3 MFAP2 IFI27L1 RGS5 KIAA1549 BCL11A DDX49 ALDH1A2 SLC7A11 TCF3 AURKB KATNB1 QTRT1 MFGE8 HES4 TXNDC17 SBSPON MYO5A ZNF219 SH3GL1 PML NR2C2AP RASGRF2 NMNAT2 DBN1 NOTCH3 DRP2 RNF24 TESC CDC42EP5 TLL2 SPACA9 PKM LPAR3 RNASE1 LOX CDKN2A DNAJC6 PCDH17 FATE1 NPTX1 ATP8B3 DOC2B PTK7 ADSS1 SCX HTRA1 HID1 MXD4 PBX1 PTGDS ENOX1 JADE1 UAP1L1 DDX41 SIX1 ZNF681 THY1 SCN4A AJM1 PLCD3 ORAI2 EREG MPP3 RPTOR ERC2 GRP VILL LAMTOR1 HSPG2 ARHGAP23 EEF1A2 ADAMTS10 HAPLN3 ITPKA TMEM147 CCDC112 OLAH DIO2 FLAD1 DRC4 PNKP ACVRL1 MATN3 CXCR3 ZNF101 PTRH1 C10orf90 TMEM225B ADAMTS15 MAP3K10 RAET1E AEN SLC22A11 FTSJ1 BOP1 ANO4 CASQ2 NIPAL2 TLE6 ERFE CST2 CPA5 PGS1 EXOC3L2 CDCA2 MAP1LC3B COCH LAMB1 SLC7A6 ORC6 NOS3 FAP CPLX2 FKBP1A SFRP2 TBX1 C1orf216 DNER TOMM40 EBF1 RAB3D RBM20 SOX21 PCYOX1L FAM167A MELK ANAPC7 VLDLR TMEM163 BSG SLC44A3 GRIN2D SLCO1C1 LPL PTPDC1 BACE2 PDX1 CHD3 CCDC157 HOPX SPOCK1 CYBA CDC6 SBNO2 EPHX4 DPEP1 FIZ1 CACNG8 SLC22A17 CORO2A VGLL4 DYNC2I1 GNAL TANC2 VARS1 DPYSL4 RACGAP1 EFNA5 SLC2A1 PHLDA2 LASP1NB SCN4B LXN INSC GJA1 SHC1 BAX SULF2 TOMM40L MED15 GPAA1 JPT1 SLC39A3 MCRS1 GRB2 BASP1 PLA2G2C TAF4B PTGES2 MRM1 TRPS1 ANKRD13B MRC2 OTUB2 CRACDL CHST1 PBK ABLIM2 INKA2 C1orf198 ARL2 GPRIN1 SLC38A1 CORO1B BRSK1 ASF1B ARHGEF25 UCHL1 FAM171A2 IQANK1 RECQL4 SULT4A1 IL2RA CENPK HSPA12A MALL CDC20B PHPT1 PDE4D TKT RHPN1 MGAT5B CYP19A1 HHIPL2 LRRN2 PRELID3A TULP3 CCDC34 ADAMTS9 SRRM3 LRP8 TCF19 ANKRD52 HMGA1 IP6K1 RIN1 COMMD5 SPOCK2 DCAF4L1 NANS TRPC4 CEMIP RBPMS WDR54 BRMS1 DKK4 CEND1 ORMDL2 RHOQ MAPT MDFI FOXK1 MPZ BCL9L PYGO2 ABCC10 LRRN4CL OSMR ALPK3 KIFC2 SLC46A2 SOX4 PLPP2 TRAF7 MPZL1 CDH6 CERCAM ADAMDEC1 CLIC1 SLCO2A1 PPP2R2C WWC1 SLC25A48 CLIC5 JPH1 SLC38A7 ARG2 HRH1 DRC11 PLAGL1 SIDT1 NEIL3 ARTN TBC1D10B ICAM5 LHX9 LTC4S CHST10 CERKL ZNF423 ECSCR GOLM1 DIPK2B SEMA7A NXPH4 TP73 KCTD17 WDHD1 LAMC1 ADGRG3 MMP14 CCDC78 GAPDH PIEZO1 DOK3 SHROOM4 RTN2 CAPN11 JAG2 TMEM245 FAM219A UBALD2 INTU TMEM59L RHOF TEAD4 BNC2 PHEX IL27RA NQO1 ULBP1 FOXQ1 CEP112 CAPN15 SLC6A8 TAX1BP3 PHLDB1 ZNF607 MN1 CCT3 SGIP1 TPRN MYT1 CAVIN1 GIPC3 ATL3 DNAH5 ALDH18A1 IRAG1 CASP12 TGM2 ARHGAP39 ACE C1QL1 STX10 DNAAF1 H2BC11 GMPPB RASL11B CTSK BLTP2 SEC61A1 FGD1 PDGFRB NSMF CD2BP2 CRLF2 DMWD DAGLA LPAR2 WIPF3 H2BC21 IER5L PLA2G4A TRIM40 GPD1L MYH4 USHBP1 CCDC124 NALF1 MAP1S PROCA1 CALHM5 TIE1 GLI4 GYG1 ZBTB46 C3orf70 KCNU1 ZNF469 CPXM1 FOXF2 WDR13 PORCN MTFR2 C8orf88 SKA3 MYCBP PIERCE2 SLC6A3 ID4 ZNF324 IL3RA SLC6A11 RNF215 AKR1B15 TIPE3 ZIC2 INTS1 PTGES PTPRE SPATS2 CHST2 KIF5A IRAK1 LMTK3 ZNF446 ARL2BP SIM2 ALDH1L2 PDF MAP1A SHARPIN ZNF628 COPE SEMA3A RASL12 C19orf53 SULT2B1 GLIS3 MND1 PMEPA1 FMNL2 BICD1 HK2 GSK3A ZMYND19 KDELR3 GRAMD4 OLFML2A FBXL7 SH3BGRL3 PCDHB7 ADAT3 G6PC3 GJA4 GALNT17 MESP1 HES5 FLOT1 ABR PDGFD DUOXA2 PYCR1 PAK3 REEP2 UFSP1 APCDD1 INSL4 TOP2A ADAM12 GEMIN7 MBOAT4 RTBDN VSIG1 IMPG2 MMP1 F2RL1 C3orf80 S100A3 MUC16 ZNF467 ALG1 RAMP2 SELENOM STC1 RGCC S100P FOXC1 RTL8A EDIL3 RHBDD3 SRXN1 PSMG3 NECTIN1 COL15A1 ETV4 CDT1 SPARCL1 EML2 PTHLH KCNT1 GLTPD2 TAFA5 FOXL1 SLC25A24 PIP4P2 ARHGAP22 FBXL6 AACS VEGFC CENPH DNAH17 PSMA1 PRTFDC1 QTGAL GALNT10 QRFPR ARHGEF17 LIMK2 GPR150 DNMT3A YPEL4 HOXD9 MSN TTYH2 PROCR ZNF668 TEX22 TGFB1I1 TMC7 CDK5 LLGL1 SLC26A9 KCTD15 SPRYD3 SRPX2 BCAR1 KNDC1 TM4SF5 SMIM31 CCNO TMEM184B PLXDC1 PLAT AK1 CABYR SLC9A1 TMEM108 FUT4 CIDEC RASEF ZNF385D CTBP2 SBK3 ZNF532 RUNDC1 PAX2 PTPRM TIMM22 CAPNS1 PHF19 AVPR2 C19orf25 PLEKHH1 SYNDIG1 RRP12 STK32C TOGARAM2 ARFGEF3 ARAP3 OXLD1 ALDOA MMP11 MLST8 PAQR4 BRSK2 EMILIN2 RAB31 A4GALT P3H4 STMN2 KIF20A EMC8 KCND2 PRR16 SLC7A5 INAVA BHLHA15 CDH11 PDZD2 SLC6A6 MIDN CA9 SRGAP1 PPP1R37 ARMC9 AEBP1 TMEM204 COX7A1 ARPP21 ZNF827 LRP2 FOXE1 LSAMP LENG9 BDKRB1 GSKIP NCKAP5L DTNA PXDNL SPRY1 SOCS1 GNA12 CYCS SULF1 BBLN SLX4 GALNT7 MSC GALNT18 OTOG TMEM178B H3C4 CKMT2 PRAMEF8 IQCE IPO13 GAB2 ASPHD2 CARD19 MFSD6 PLVAP C2CD4A SEMA3G MUC5B FAM162B EPHA10 ELAPOR1 BABAM2 EXOC3L1 B9D2 ATP6V1B1 UHRF1 CC2D2B PIGQ ABCA3 FGF18 SLC16A3 CCDC102B RNF157 ZP1 MCAM ACOT9 MYL6B CALHM2 PALLD BMP8A SWAP70 GULP1 CA12 ANXA11 APOD ADRA2C MLLT3 SEMA6B GYS1 TMEM200A DAB2IP CEP131 FRMD8 DNMT1 PCNX3 FLNA SEZ6L2 DKK1 ZNF714 CD24 RDH13 CFAP221 KCNJ2 COL1A2 ABCC1 CD34 HTR2A TREM2 CCND2 P4HA2 FBXL22 PCNX2 NOVA2 NPDC1 B4GALNT1 SH2D3C TAGLN2 COL16A1 SAMD4B RUNX1 TNFRSF25 RFLNA STMN3 ZMYND15 ATP5F1D PYCR3 PDE1C CDKN3 NOX1 NRIP3 SELENON LRP12 GPC2 AGAP2 CTXN1 C2orf81 APLN TNRC6C CXCL16 PGAP4 WASF2 RMI2 RNF34 GJC1 CACNA1S ATP2A3 BFSP1 LRRC14 PIK3C2B SYT13 WNT10B PLPPR4 DNAAF5 LPAR4 ATAD3B KIAA1614 KIAA0513 JAM3 MAFK FABP5 UNC5D EHD2 PCGF1 ERICH5 FAM227A KRT81 EBF3 DGKZ RAPGEF3 MRPS12 IGFBP7 SSNA1 CDH3 NES BLOC1S4 MCTP2 ISG20 STXBP1 CD320 CTU1 ATP5MF CRYBG2 SLC38A5 KIF26B NICOL1 HM13 FZD6 LZTS1 RASSF9 ATP2B4 CEP68 GAD1 ADGRB2 F13A1 CALCA C12orf57 CCDC9B PROSER3 TMEM158 VPS37C GUCY2C FAIM2 SP6 NCDN ACKR1 MGAT3 SPAG4 RGMA TECPR1 STX1A FZD2 FZD10 PDPN LYL1 ANTKMT DLL4 MAP2K2 ZNF366 CARD6 TBC1D30 CDH24 SPRING1 ISG15 B3GAT3 SPAG8 IL32 ITGA11 SLC4A3 AKIP1 MINAR1 B3GALT4 NBEAL2 GAP43 GLI1 CLCN7 HOXD10 GLDN PTGFR SPINDOC CNFN DPCD FAIM LAGE3 FAM171B TMEM132A CYP27B1 ARHGAP6 PYCR2 CDYL2 FBXL2 SIRT6 NFATC4 BDNF GSC CDR2L GPR153 PCDHGA1 RHOC TMEM151A UBE2S IER3 NPNT SH3PXD2B MGAT5 CPNE5 CDH17 NRG2 IKBIP PITPNM1 DYDC2 TRIM7 INKA1 MEIS3 BMAL2 TOX MRTFA DYNC1I1 NT5DC2 PAEP STXBP4 VEGFD SHCBP1 CABP1 GAREM2 MRAP2 FAM174C RPS6KA2 SNRPA IDUA GSN ADGRG1 EPHB2 CBX2 DGKI SCN1B COMMD8 CILP2 DUSP9 MPHOSPH6 DUSP7 TEAD2 ITM2A XKR6 REG1A PCDHB2 DNM3 MARK2 CHI3L1 FBLIM1 NOL3 RPRML IMPDH1 RHBDL1 LMO1 AGTRAP PLA2G2A SOX11 BLVRA KCTD10 TUBG1 APCDD1L HMGXB3 POLR1G TSPO FHDC1 ANKRD13D ADAM22 LDLRAD3 MAP7D1 GADD45GIP1 FSTL4 MYOF FLYWCH2 SH3RF3 ASB6 CBX8 SLC52A2 SLC43A2 HS3ST2 ULBP2 TES TMEM107 SCG2 CDCA7 NTS HOMER3 UNC80 TUBB3 SLC45A4 SLC22A15 MCTP1 ANXA5 GRAMD1A CACNA1D MEX3B TSPAN17 CNTNAP1 CDC7 PRRX1 CD93 CDHR2 NECAB3 ATP6V0D2 MMP24 CYP21A2 PRKACA ZNF580 COXFA4L2 B4GALNT4 BCL6B GSDMC MAP1B H3C2 OTX1 ADAM33 SCUBE2 TMEM201 C8orf76 PODXL TSPAN5 KIF21B RABGGTA ZNF579 IL34 ACAN PIP5K1C GLA PPP1R14C TCF15 FKBP10 TBKBP1 HENMT1 ARHGAP36 ATP13A1 JCAD DDIT4L TRIM45 EEF1E1 ABCC5 PPP1R16A GPR161 REM1 NMB PGM2L1 ATP13A2 CRIPTO SOD3 STRIP2 ASPHD1 SLC35E4 LOXL1 JPH2 MYH8 ZNF365 DEPDC1 SOX8 PLEKHG5 BATF PARPBP SLC22A12 CYB561D1 NOTCH4 EGFL6 DCDC2 ZNF785 PRR7 IGF2BP1 MIEN1 KIFC3 RAB34 PLEKHG2 PKDCC SCUBE1 AP5Z1 MAPK11 DPF1 BEND6 POLD1 THBS2 TPM1 PSMC4 CCNE1 TPGS2 LYPD1 HSF4 FBXL18 PRAF2 VWF CCDC28B UCN ESYT3 NTMT1 PCDHB11 SLC22A31 SPIN2A SCARF2 OSR2 S100A6 KIF3A SIX4 PLCB1 COL10A1 WNT4 ATP1B3 IRF4 SIX2 TNFRSF18 COL1A1 NEXN CDH13 CHEK1 GLRB SLC35F2 FXYD2 G6PD CFAP119 H4C8 SPARC PTGFRN TRMT1 CTHRC1 PDLIM4 SLC29A4 CHRDL2 SFMBT2 CENPE MGP LMTK1 ZDHHC13 FKBP11 CLCN1 PCSK1 ASRGL1 DRGX UBE2T H1-2 FRZB DMPK NRGN SMOC2 BICDL1 EIF4G3 SLC39A10 PITX1 BCAT1 PFKM CD200 SMKR1 SMIM43 NRXN2 TAF6 TEDC2 SPATC1L RAB6B SLC16A6 ADAMTS18 KCNQ1 LAMA5 CD300LF SLC26A2 LDLRAD1 MTHFD2 NUDT1 ADAM15 BAIAP2L2 VASH1 COL4A2 SOX18 ITGB4 EHMT2 TMEM273 ATP6V0B TMEM9 PRSS23 CYYR1 MIER2 EYS FOXM1 ZSWIM1 TBC1D16 CREB3L1 RHOJ KIF23 HGH1 ADGRL1 MYOZ3 NACC1 RABAC1 MTHFD1L TAGLN RPL8 TICAM2 HIGD1B TMEM165 NETO2 SDSL SF3B5 PRDM6 APLP1 RTL8B MPV17L2 NRSN2 OXTR GEM KLHL30 AP3D1 NOVA1 DENND5A YJU2B PSMA7 TC2N LRRC15 HTR1F PCDHB10 F2RL3 KCNJ5 FBXW5 LCNL1 MARK4 ENTPD1 CCL20 COL3A1 FGF7 TNFRSF12A DLL1 OTUD7A ECT2 FLVCR1 PWWP2B FAT1 VPS53 SCNM1 NT5C3A OR51E1 E2F4 ABCB5 ARHGEF3 ATG4D ZSCAN5A TENM4 DTYMK CARMIL1 SLC16A11 PTTG1 TMEM67 SPATA33 ADRA1D GBGT1 SERPINH1 KCNMB1 SRM THBS4 C8G MTCL2 LAYN TNIP2 ZNF233 KIF18B SACK1A CPA6 CAVIN3 LPCAT4 TFF1 GNB5 NKX1-2 PIK3R3 GABRB3 NOX4 ATP6V0D1 FIBCD1 PPM1F ERVMER34-1 TMEM145 PLCL1 DIRAS1 FOXS1 CCDC85B HAVCR1 PACC1 ST6GALNAC4 MAF1 H2BC18 SOX14 TLCD1 NTM PECAM1 HDAC7 PDE4A KIF5C TPBGL RUNDC3A ACKR3 DDA1 HACD1 TMC1 TRAPPC14 KLHL35 SLC35G2 TMEM161A MT3 CEP89 UBTD1 OSBPL10 E2F3 CHST8 GATA2 TUBA1C LAMA4 HELLS CDCA5 ADAM32 RABEP2 UNKL ATP10A APOA4 KCNIP3 PCDH12 FHOD1 UBE2C MFAP5 AGRN TMEM74B PLCE1 ZNF865 HS3ST1 GYPA HEYL SLC26A6 DBNDD1 FOXC2 ACSL4 AREG E2F8 GMDS MIS18A KCNE5 B3GNT3 PLN HOXB6 FMNL1 KCNA5 TBX2 DENND6B LAMP5 RASGEF1A BEST3 ASB15 ATP1B1 HKDC1 ANXA2 KRT7 CNN1 ARHGAP27 TMC5 COL4A1 UBXN11 KIAA1755 LHX3 DKK2 SAPCD2 CFAP36 ITGBL1 ZFTRAF1 SLC5A4 NRIP2 NME1 ANKRD9 LRRC73 NPFFR2 GCNT3 EIF5A2 PLEKHN1 SHISA2 HOXD3 SNPH KCNJ6 MICALL2 SPRED3 CACNB4 ATN1 PIF1 TIMP1 COL8A1 ZNF431 KL CFAP263 PCED1B ZBTB45 CENPL CKB TYMP CAP2 KIRREL1 NAV1 MUC5AC ANKS1B SYNGAP1 THSD7A JMJD6 RUSC1 ZWINT TUBA4A EDA2R LINGO1 MDK ITGA8 MINDY4 CCDC85A VMP1 AFAP1 TOR2A COL6A3 DGKQ PRSS56 MED9 GPATCH4 WIZ FAM131C IGDCC4 MEDAG PABPC4L FASTK PCDHB4 RNF145 SLCO5A1 COMTD1 R3HDM4 CAPG PSORS1C1 SLC6A9 CUEDC1 MUC2 METRN PLCB4 IL17D AK5 SDCBP2 DDIT4 B9D1 IL11 NBL1 TSPAN3 MFSD12 ITGA7 FDCSP NKX2-3 TP53I3 ELAVL3 PACS2 WRAP73 EXOSC4 FBXL19 LGALS3 OLFML2B SCIN CLSPN STK32B CPE ADRA2A BOC SLC9A5 IL40 S100A11 SGO2 PLEKHG4 TTC39A PSCA MXRA8 FAM50A NLGN1 RNPEPL1 ZNF341 CREG2 PDGFA SLC45A1 SERTAD4 TGFB3 SPP1 PUSL1 CDCA4 CYSTM1 DHRS7B APOLD1 LIMCH1 RARRES1 NIPAL3 HTRA3 FBXO32 FIBP MAPK12 N4BP3 TAL2 HOXD8 NDUFA8 MMP28 GNG4 EMX1 LDHB SMIM29 IGSF9B ZNF215 ATP6V1F MCF2L ZNF618 ADAMTS7 TNC COLGALT1 CSMD2 TM4SF1 ESAM PCGF2 VPS4A GXYLT2 CHRNA5 PIAS3 ZDHHC1 NAALADL1 NCAPG MAP9 SMG9 C5orf46 ADAMTS14 FCHO1 CCNF RHOBTB2 GLS GOLGA3 ST8SIA5 GPR68 ZNF8 PDE3A IGF2BP3 RASD1 URM1 C9orf57 AK8 SPX PKN3 GRIA3 CATSPERB AKAP12 SLC41A3 CLSTN1 ITGB1 SPSB2 BDKRB2 MATCAP1 KCNK9 SLC75A1 CBX4 SPTBN5 DRC10 TNFAIP6 ERAP2 AGA MMP2 CACNA1C PRRG3 PTPN5 SENP3 SLC7A1 CLDN5 WNT1 LRFN4 HSPB8 PDE4C VCAN PRRT3 SNCG CHLSN FAM167B MISP CABIN1 ADA PIMREG SLIT3 LRRC1 ANKS6 ACTA2 PTGER1 DUSP18 CCDC137 SOX17 RGS19 CHMP3 CTDNEP1 ARPC1B SLCO4A1 PTPN14 DSTYK DCAF16 GJC2 CLIP4 STRN4 CRACR2B SLC35F1 B3GNT9 MST1R TMC6 BORCS6 GPT TCOF1 GABRD SFN CYTH3 EGF GRIK4 CPNE7 PTP4A3 LGI2 SMARCA4 FZD8 MKI67 ITGA3 TMEM156 LHX6 PAX6 ARSG NME5 RBMS2 CSNK1E TMED3 FNDC1 SOX12 PTDSS2 UNC5A STK39 C2CD4D BORCS8 KSR1 IQCK TGM3 UQCC4 ZDHHC7 EVI5L GNAZ NPTXR HSPBP1 NANOS3 ZNF703 TRO PLCG1 DCLK2 PTPRU C11orf96 URB1 PPP2R5B GTF3C6 PLXND1 MSX1 GRIN2A MVP FLYWCH1 DCLK1 SLC25A19 INSYN2A CLIP2 CCL11 STRA6 HOXD1 FAM81A SLC52A3 HDAC1 SPECC1 FSD1L H2BC15 CFL1 NALF2 GPX8 DNAAF3 ATL1 REEP4 FHL2 ABO AQP1 EVA1B CCDC169 FNDC10 OSBPL5 RNFT2 GALNT5 CPT1C MOXD1 HSPB6 ANKRD11 AGR2 VOPP1 HAGHL FOCAD ZNF213 TRIM11 CDKN1A SRSF12 VAX2 SLC10A3 DENND3 CD248 RAB5IF EBF2 TNFRSF21 COX4I2 PPP1R13L NPLOC4 PAFAH1B3 NAT14 GTSE1 TOR4A HEY1 DYNLL1 HGS PLEKHJ1 PAPPA GLP1R SLC25A12 TMTC2 JAG1 TK1 JAK3 TCF23 TMEM119 CD44 RGS17 TRPC6 MORN4 DUSP15 KCNN3 CCDC188 PHETA2 AP5B1 COL5A1 COL11A1 OXCT1 PPP1R36 TMEM80 OSBPL3 SH2B2 KCNQ3 ELOVL1 TPBG UNC5B CCL26 PLOD3 NPTX2 WNT2B RAP1GAP CCDC80 OR51E2 PRND BAK1 LPCAT1 CUBN ZNF878 FJX1 DUSP4 SYT8 PLAU TRIM31 IFI27L2 SHISA6 CAPN10 MYO1H ITGA2 FBLN2 PDLIM7 SLITRK4 ATP8A2 CDK2AP2 DAPK3 NRARP YKT6 TLCD5 PGC ASIP ZNF296 SCAMP5 AP3M2 ANO2 GAL3ST4 SRA1 KIFC1 RARG NPAS2 ASIC1 PDE10A PLP2 CRHR2 DKK3 ADCY4 HAPLN1 SERHL2 CELSR3 H2AC25 PRDM7 DDX39A TIGD5 OPHN1 DEF8 SIN3B PRRX2 PYGB ZNF382 CSGALNACT1 NAA10 SLC25A39 KCTD13 CACNB2 PHC2 TAOK2 RAB4B SHKBP1 GJA5 SLC18B1 CIAPIN1 CSPG4 KRT86 TROAP LAPTM4B SCRIB ENTREP3 GPRIN3 CORIN FRMD3 POLR3K DBNDD2 TNFRSF4 BICRA TTLL1 ABHD17C ROBO1 FAM234A RNF44 RAPSN CRP VPS28 LBH TNFRSF10C CCDC107 DUSP1 KIF7 MECOM RFX8 CYTL1 DNAJA4 CYB561 MICAL1 AIFM2 LIMK1 LTBP2 CDC37 PPP2R1A MYEF2 SLC61A1 DNAJC18 KLHDC7B HTR1B FRRS1L LYPD5 SMARCD3 TPGS1 MECR RPS6KA4 KYNU MYH1 CD63 RPL18A GREM1 GIT1 ARHGEF16 NHSL3 HMBS AP1S3 INPP4B KLHL29 USP54 VASH2 SLC49A3 MUC1 GPC1 SHANK1 TPM2 LRRC10B PRKX HCN2 GRAMD1B CCDC102A TRAF2 ARHGEF15 KLC2 PPP1R3D ZFP41 CHAC1 GPI PARM1 E2F1 FAM110D CHN1 HSPA4L GARIN1A TAF10 EPS8L3 IQGAP3 PRSS27 CGREF1 CDC45 S100A2 CLCNKA DOHH ABCA7 CYTH2 CPXM2

Column: 41467_2023_37951_MOESM5_ESM.xlsx-Gene_sets_fusion-FLC_tumor-Downregulated_genes_fusion-FLC_tumors_log2FC_-0_5_and_p-adj_0_01_Hirsch_et_al_J_Hepatol_2020
Caption: means. First, we assessed similarities by performing correlation analysis based on whole transcriptomes (Fig. **3**)  Supplementary Data 3
Genes (1655): MLYCD TPP2 BMP10 DHCR24 ACSM5 ELOVL2 ALDH9A1 FXN MYO16 TP53INP1 IRF6 PSMA2 EPB41L4B LZTFL1 FSTL5 FTCD CHKA PIGR TPT1 NOAZFP BEND7 SIGLEC7 TMEM220 HMGCL PIK3C2G PTEN YES1 TMT1A PNMA6A TTC12 FUBP3 CEP63 B3GAT1 ELP2 FAM3B IGSF10 OTC FCN2 SERPINA11 PJA2 FREM2 C14orf180 HSD3B1 PDK2 CD1D SMC6 SF3B2 HMGB1 N4BP2L1 LRP1 MINDY3 SLC9B2 CNST SOD1 ZNF22 TFPI2 NT5DC3 DENND5B RABGAP1L ITPR2 BLNK C3orf85 REPS1 RAG1 CXCR1 SLC46A3 ANGPTL3 TPRG1L EBNA1BP2 KHK MEGF9 FXYD1 TMEM131L SETD9 LEPR MAT1A CDH23 CFP ART4 ELAC1 ID2 TUT7 APOH KCTD3 PLAC8 CCBE1 DYRK1A MEIOB ASPDH PTPN3 APLP2 ST6GALNAC6 USF3 CPNE6 TUT4 SEC24D VWA8 SERTM2 NBR1 LRRC31 IL1RN ELFN1 ARRDC4 F9 SLITRK3 NSUN6 RPA3 ZNF274 NHLRC2 CFHR2 LDLR BHMT SULT2A1 ACSM3 GPHN NRIP1 CTSF GOLGA6D CPEB3 FXR1 ZNF615 NT5DC1 SLC16A4 SEC14L4 NDEL1 MIMS2 C6 PEG3 PKD2 DNAJC21 TFF3 AKAP6 CTNNBL1 ACOX1 PHF3 PATZ1 SLC25A13 TMEM254 CDON HACL1 MAOB KIAA1191 PRSS53 AKR1D1 CYP1A2 CNOT6L FCGRT GOLIM4 IGF2 INSIG2 VPS26B HSD17B8 PNPLA4 IQGAP2 TIMD4 HIBCH CMBL CDC14B CCNL1 ASCL1 SCAF4 ZNF367 ZNF559 CCDC82 TGDS PITPNM3 NFE2L2 RTP3 DSC2 ESRP2 ADRA1B SERPINA5 CMTM6 CGGBP1 P2RX7 GSTZ1 MAOA SLC24A1 DERA DNAJC19 RORC CLDN1 DPYD PTP4A1 PATL1 CNPY3 SERPINA7 SYTL4 A1CF APBA1 PNPO CLDN16 ADGRG7 NUDT6 CDKN2AIP LRRK2 PZP HSD11B1 SLC22A9 SLC45A3 SLC35D2 NAPEPLD F2 AZGP1 SPAG9 RNF169 ACVR1C TMTC3 PIK3R4 PVALB GHR UGT1A4 SETD2 TTC36 SIRT3 GBP1 RMND1 COL28A1 ACSM2B CLINT1 SEMA6C PLEKHG6 ASPA TMEM25 N4BP2 AQP9 NEDD4 ALDH6A1 ERG28 PPP3R1 CACNA1B CFI ENTPD8 AMZ2 RASGEF1B GOLT1A C3 CDC5L KDM1B SPP2 RLF NHSL1 RPS6KA6 SLC17A2 MTUS2 TMPRSS6 TNR SPATS2L CWC22 HCFC2 SERPING1 RAD54L2 SERPINA6 COL19A1 KCNE1 CNGA1 RNF11 SFXN1 EFCAB14 FABP3 LONRF3 NFATC3 TMEM14A FAM151A PLG GALM EBP IGSF23 CMPK1 KLF3 NAT2 HNMT SLC10A5 FNIP2 NTN1 SEPSECS USP15 APOA1 PM20D1 BAHD1 SFXN2 PLD1 C8A DCAF11 CPT2 PPP4R3B ACAT1 SHD PER3 ACADSB SKP2 SLC6A16 FCAMR XPC LRP1B PIK3CA HESX1 CCDC196 CDH4 LRIG3 CAPN5 FBXO11 AGTR1 GYS2 RET TOPORS CRLS1 KLHL15 PRPSAP1 HADHA LSS BACE1 FADS6 CYP7B1 HS3ST3B1 PLGLB2 CYP4Z1 ADK HSD17B4 SETD7 CAMK2A BHMT2 SRD5A1 MBLAC2 ZNRF3 CNKSR2 SDC2 SULT1A2 TSKU MIA2 RNF212B DIO1 NOL4 STYX MTMR12 USP28 ACOT12 CAPRIN2 TSTD1 GNE GPR75 ANO6 LYVE1 MMADHC NR0B2 API5 MROH2A CD163 PRKAR2B SS18 KDM4A PEG10 MPC1 UBR3 LUZP2 EIF4E3 DYNLL2 SLC8A1 PLEKHA6 NAT1 UTP14C SAT2 ALB MTSS1 OCLN AQP11 FAM117A TRAPPC6B LIFR POLR3B CYP4V2 VTN MTMR4 TMEM123 WNK2 FBXO7 CYP1A1 RND3 IGFALS ELOVL5 LYRM1 BAG4 LONP2 ARHGAP35 LRP6 CYP2A6 TUBGCP3 PRR18 CYP4X1 PPP2R5C AHNAK LPCAT3 LRAT CARMIL3 YPEL5 SEC14L2 PKLR RITA1 HEPACAM HMGCS1 NR5A1 TMEM268 APOM PSMF1 SLC37A4 RAB5B NUDT13 UROD DHCR7 SLC31A1 AFM PGRMC2 MDN1 FAM149A LGI1 SOX6 GCK CCDC158 GLYCTK PGM2 TOR1AIP1 EPHX2 FBXO3 HMGN2 ZNF311 FTCDNL1 RBL2 COL25A1 TMEM135 TTC31 SLC15A1 BOK CD302 MS4A6A SPHK2 ADRA2B ST13 FOXA3 TEF TTC21B TOR1A KBTBD3 NUGGC GLOD5 AADAC CNDP1 SFRP5 EVI5 USP25 ABHD1 TEKTIP1 PIPOX UBB PCGF5 CPSF7 LGALS4 LARGE1 NASP AGMAT SORL1 CWH43 PPP4R2 KBTBD11 PIGP PIK3R1 VSNL1 DTX1 PEX11A OIT3 SH2D4A MRO IGSF9 IL27 ABHD10 FABP1 ST3GAL1 ADH6 LARP1B TMBIM6 GRAMD2B MRPS6 NR1I3 PGLYRP2 ARHGEF26 AIG1 ADGRV1 ACVR1 CYP2A7 SLC5A3 LAP3 CEPT1 PUS10 NR1H3 PLGLB1 C8B WAPL HDGF HRG HAAO UROC1 SLC38A4 NDRG2 GNMT SULT1A1 CRADD SIGLEC9 GPM6A SFXN5 REV1 TBC1D23 DNMT3L PGGHG DCAF5 TJP2 LRRC28 SYT1 DDX19B SMG1 AKR1A1 DOLPP1 CDK13 GTF2H1 RBM7 LILRB5 SLCO1B3 ECHS1 ZDHHC19 ANO1 TMEM53 ARFGAP2 CES3 CYP2B6 ADH4 RNF103 PRAM1 AADAT DNAJC25 HPRT1 ATP11C RNF144B KLKB1 SYNE1 CPOX ECHDC2 ATG5 EBPL AOX1 FBXO15 ZNF654 GLT8D1 GPBP1L1 CREG1 KLF12 USP12 C11orf65 KDSR CXADR SERPINC1 NUP98 BCO2 MAN1C1 MYO1B GOLGA8S TUBB2A FOXN2 EPHX1 SLC22A10 DHRS4L2 VWCE LRRC58 FCN3 HADH CBLN3 PER2 TXNDC11 NMD3 TLR3 HIVEP1 ALAD IDNK AQP7 DHTKD1 C1RL EPM2A ZC2HC1C ZBTB44 FITM1 NET1 CFHR4 TRIM44 TMEM139 HHEX TAPT1 TOP2B RALGPS2 FHIP1B MLLT10 DORIP1 CYP2D7 SOX5 HSD17B14 DDI2 MXI1 RGN CYP27A1 CCDC90B RNF13 DBH DACH1 NAAA HK3 PON3 BMPER FECH LCE2D ACAA2 ANKS4B NTN4 AGXT2 TRIB1 DIPK1A CCDC110 INHBC DAG1 PPP6R2 SLC2A12 TAB3 TESK2 MAN2A1 MYCL HECTD1 CA14 PLEKHG7 FUCA1 CPED1 SOWAHB LDLRAP1 STEAP3 ERLIN1 SLC28A1 CP MET ZNF254 MAN1A1 ACOX3 SLC5A9 DUSP10 MAP2K4 LRMDA ARL6IP1 ATP7B CYP3A4 PCK2 IL17RC LSR ST6GAL1 TLCD4 OTUD7B PPP4R4 DGAT2 SHBG DCAF6 ADRA1A SLC41A2 CNTLN TGFBR3 SERPIND1 ERO1B CTBS DHRS1 RAPGEF4 ABCD3 TENM2 ZNF350 ABHD6 ABCG2 GEN1 NIT1 SPATA18 PID1 GLUD1 PDP2 USO1 ROS1 TLK1 TOM1L1 PNPLA3 ZNF652 KDM6A FRMD4B MTO1 DNASE1L3 DYNLT5 SLC26A5 ATXN7 RUNDC3B PADI1 TBL1X WDR48 RAB17 AJUBA LPIN2 NAB1 APH1A SLC25A44 SPRY2 UAP1 RAB6A ELP4 VIPR1 NCMAP CFHR3 HSD17B6 ADAMTS13 POU6F2 MPDZ ACBD5 GATA4 PFKFB1 CTNND1 TSPYL1 TANK XRN1 PLA1A HEBP2 ZNF680 TLR4 CYP2C18 RNF125 ACSL1 RDH16 ORMDL3 ABCG5 ECM2 ZRANB1 MORC3 NAT8 ANGPTL6 PATJ ZBTB14 PXDC1 ENTPD5 TKFC CIDEB JMJD1C USPL1 BIRC2 DBI NADK2 PCOLCE2 CTSL CCL3 RNF130 GDI2 CD4 UBE4A C19orf12 MMAB LIPC GBA3 ETFRF1 SLC47A1 AK4 SLC25A22 EML4 ITCH ADAMTSL3 FNDC5 MBTD1 PDIK1L HPX CETP IDO2 SNTB1 EEFSEC FANCC APLF ARNT SLC6A12 DMD CRHBP CLEC4G PDE8B ECI2 EXPH5 PHLDB2 CFAP68 CALML3 FCAR HERPUD1 PRODH2 RND2 TBC1D9 TTC3 SMO ENPP3 CD5L IL1RAPL1 TXNDC16 IL1RAPL2 KDM7A ST8SIA3 SEC14L3 MRPL37 CDH2 PPFIBP1 SUOX CCDC141 PPM1A SERPINA4 GCLM PEMT ACADM SMIM19 C21orf91 PEBP1 FRY GNA14 KMO FMO3 PTPN4 ENPEP PPCS LIPJ EXOC3L4 GANC NIPSNAP3A STK31 GIPC2 CYP39A1 UGT1A9 OSBP ART5 GPR180 NUP153 CGNL1 ST3GAL6 LGALSL TRAF6 B4GALT4 SNX4 FAM217A KAZN SLC27A2 OARD1 MRPL39 MORC4 TADA1 TMEM192 MGAT2 LIME1 MME SPG21 PTGR3 LYNX1 ADI1 LMAN2L HAO1 ADGRE1 ATP13A3 DSG1 EIF1B CCL4 SELENOP PDGFC KRCC1 CEP120 IL17RB AMHR2 CLASP1 SLC25A47 A1BG AKAP1 OSGIN1 FSBP SHROOM2 CLEC1B MRPL49 PLPBP CYP4A22 F11 KIAA2012 PCCB IL18R1 NR3C2 F13B ANXA6 APOB ALAS1 FAM9B ALDOC DPP4 CTNNA3 GLO1 SLC17A8 IL13RA1 NGLY1 MCEE CXorf66 GRHL1 AHSG CCL16 PLA2G15 RIOK3 C5 SLC16A1 SULT1E1 PPP2R2D FETUB ENPP7 UPB1 SLC22A1 GJC3 ZNF268 PECR MSRA TRPM8 CRPPA GCDH PKP2 AGPAT3 NOS1AP QNG1 TNFRSF19 ESR1 CTPS1 CYP8B1 GPAM SLC6A13 RABEP1 DHRS4 JUN CSAD GSTT2B CLTRN LPIN1 CES1 HDAC6 RMDN2 LCAT VTI1B CDV3 FERMT2 KATNA1 SMAD4 ATP13A4 GREB1 CNNM3 ZFYVE9 DOP1B ACAA1 RMND5A PLCL2 NR1I2 UGP2 DLG1 CAPN7 GFRA1 PMEL KTN1 MOV10L1 CMYA5 C1S IDH1 CYP4F2 CCDC15 EPB41L5 FAH PTK6 CLEC4M FGFR2 TMEM232 CABLES1 ETFA ISOC1 DDX6 CFL2 POFUT1 MMUT IFT46 ALLC DDX24 LONRF1 CCDC120 PCTP ADCY1 PPP1R1A SORD ABAT MSMO1 DENND1A ENPP1 PACSIN3 EFHD1 HSD3B2 PRKCZ COL18A1 ZNF644 BACH1 EEIG1 AMBP CRYBG1 THRB LGSN SLC35A5 C1orf115 SMARCA2 CHTF8 VSIG10 RBM27 CDK14 ACADS PCYOX1 FCGR2B HAO2 TXNRD3 DCHS2 AKAP3 TMEM126B LIPG RTTN TAB2 THNSL1 NLRP14 SGK3 ZNF470 ACSS2 MAGI1 RWDD2B CBR4 ACSL5 PSAT1 P3H2 VTA1 HABP2 NAB2 ADH1C SCP2 PROC COL26A1 FBXO48 C9orf72 PDCD6IP DIS3L AMMECR1L PICALM CIART GSTO1 RBMXL1 ENO3 TCP11 GCKR RAB33B GRTP1 MAP3K2 ARID3C FAM13A F8 LEMD3 IVD HMGCR ANKRD28 CFHR5 NUBPL BLTP3B ATOSA CHAD PBRM1 SHMT2 APOF KANK1 MFAP3L ABCD4 OAF EHHADH CCDC150 IYD SYDE2 FAAH CENPC RHBG AGPS GET4 C4BPA HNRNPH3 PBLD PTH2R C4BPB CREBL2 AGMO ADGRA1 MACO1 EI24 GRAMD1C ARRDC3 LRRC3 SLC2A9 SGMS1 PRKRA IFNAR1 AMACR SCN9A TMEM170B MBTPS2 SLC25A20 MCFD2 IL13RA2 RBM47 C1GALT1 ADRB2 MTHFD1 ACOX2 LRRFIP2 PLEK2 HLF TPRG1 UGT2B10 TTBK1 PPFIBP2 MOGAT2 ERMAP SERPINF2 ARSD TSPAN12 BAAT ETFBKMT GTF2B SIRT1 RAF1 CNKSR3 MKRN2 ACKR2 RAPGEF2 TCEA3 CYP2C19 TPD52L1 GGACT PLA2G12B CLYBL SLC39A5 MYO15A ASTE1 PEX13 ANKMY2 OGA LBR MPLKIP RRN3 DIRAS3 SECISBP2L ALDH7A1 MASP1 ACTR3C RNF138 RANBP3L SDC4 PDXDC1 SLC35A3 UGT2B15 IL1RAP ANPEP XPNPEP2 TRIM24 USP6NL EPC1 NCKAP5 SLC39A11 MBP JAKMIP2 NDUFAF6 EPHB1 NR5A2 PROS1 CPB2 PTH1R BIRC6 TUBE1 ALDH4A1 EIF4B MREG GOLGA6A SLC30A1 HMOX1 GSDMB PCDHAC1 THRSP CCNB1IP1 GGCX CCDC126 CYP2A13 MALT1 RIPOR3 TF TTPA IGLON5 KLB NID1 ALDH5A1 CYP4A11 NFKBIZ ARHGAP42 DNAJC28 SOCS6 PYGL XYLB ZFP1 GATM KRR1 ITM2B TNN PEX19 SLC16A2 MOCS1 ALDH1L1 SCIMP RNF121 MRPS31 FOLH1 SEC24B PPM1K PRMT9 KCNN2 APOL1 TET2 DENND4C DDAH1 FRMD7 REPS2 FBXL5 TERB2 KLHL24 FAM110C AFF3 CGN THNSL2 PIK3AP1 DNAH6 DNAJB1 UBP1 ATPAF1 SIRT5 SAMD4A IL6ST DMGDH RAP2C PANX1 WEE1 MED13 KMT5B DAO IL17RE CES5A AZI2 ADH1B SEMA4G SATB1 ZNF197 SKAP1 PRG4 SLC35D1 STAB2 DBT NKX3-1 GPLD1 SLC19A3 EPS15 UGT1A3 VPS54 TMEM218 INVS NCAPD3 TSPAN6 UGT2B7 OSBPL6 SCAF8 MPPED1 TNFRSF11B COLEC10 PDE11A MICU1 AGL VNN1 ZFAND4 ADHFE1 ZC3H12C DHRS2 DRD1 FOXN3 ECM1 SAMD5 CAMK2D PLSCR4 FARP2 PRKAG2 HSD17B13 APOA5 PTGR1 PAH SIN3A PRXL2A ACADL AFF1 GPRASP2 MGST2 CYP7A1 GRHPR PUS3 GSTM1 RAI14 TMEM117 KLC4 DHRS12 AOC1 ABHD15 NKIRAS1 EIF4EBP2 ANXA10 STX17 RIF1 PIGV PCNX1 DICER1 MCC PHGDH KCNH7 BPHL DCLRE1A UCK1 GLYAT HIBADH MLIP SLC25A27 DNALI1 SRD5A2 HSDL2 SIGLEC11 ITLN1 TOMM70 DMRTA1 TNFSF10 AKT2 MYD88 GCLC MTTP CD83 SHLD2 SLC10A1 CYB5A INS-IGF2 PEX3 ETNK2 SLC35F5 PSME4 PHLPP1 TTR NCOA4 SRSF7 NMRK1 JAGN1 ABCA9 CNBP PPP1R21 RNF139 GREB1L AUTS2 NAGA UVRAG DPF3 FAM185A KAT2B KLLN DEPDC7 LRCH1 NUMB XBP1 MPHOSPH10 SPDYC ZYG11B CD47 STARD4 PGM1 OXER1 XDH KRTCAP3 L3MBTL3 PANK3 MKLN1 YPEL2 RNF185 EHBP1 DDX60 PPIL4 FBXL3 CAMK1 SPIC HPR SNW1 PCDHAC2 KLRF1 USP32 SKIDA1 CCL4L2 NHLRC3 DHFR GJB2 GPR88 PGRMC1 CALN1 PRLR USH2A HAUS4 PLPP3 ADGRG6 COQ5 CCL23 SERPINA10 SORBS1 CHRNA4 ZNF850 CHDH STRN CRBN GNPNAT1 TMEM82 THAP5 MTCH2 SLC30A10 PLP1 ADGRA3 SPRED2 CECR2 MAGI3 CD160 FZD5 ARL14EP CCNG1 AKR1C4 TRAPPC8 ARK2C ABCC9 RAPH1 SETD3 ST7 MAT2B C1R NDFIP1 MYORG MBL2 ZNF638 ALDH2 LRRC55 DCT WDR59 GRM8 ZMYND12 PNPLA7 WDR89 RFPL1 SOAT2 ARCN1 CD164 FGF23 DIXDC1 FMO4 PDIA5 ZKSCAN2 SERTAD2 ABCA6 PLEKHG3 NR3C1 SC5D SNX1 PDLIM5 RLIG1 TBCEL TARS2 ZNF790 PHAF1 ZNHIT3 BACH2 LMAN1 AVPR1A SMIM14 PARP16 APOL6 PHYH BRWD1 CUL3 DENND10 SAR1B BKGD ITIH2 GOLGA4 MSL2 KLHDC2 CHN2 METTL14 ETFDH GCFC2 LTK MIOS SLCO1B1 COBL ESPNL LTN1 TMEM97 RANBP2 CAT ZNF148 TIPARP CLPX RCAN1 CYP2C8 PDE8A INTS4 GLUL CAMK2B ATP23 DEK GLOD4 AP4S1 HMGCS2 PRSS51 KNL1 L2HGDH RGS3 PROX1 PROSER2 NDST3 KDM8 FPR2 DPPA4 HELZ TSLP ALKBH8 ANXA9 SLC16A10 SLC27A5 PCMT1 SFMBT1 LPA P2RY2 SERINC1 TRMT1L FNDC3B SPATA31H1 ABCB4 DDC CCT6B SUGCT NCOA1 ZCWPW1 TCAIM TEX14 SHF DIAPH2 PANK1 PPP1R3C PPARA SARDH ZW10 ADH1A NIPAL1 CYP2D6 SYT10 FOXRED2 USP13 ZBTB10 MERTK HOMER2 SLCO1A2 APPL1 ZG16 ESD PTPN21 VKORC1L1 KLF11 STAU1 GLYATL1 BTD SCN11A CTSO SALL4 SLC40A1 SLC38A3 CRYL1 BCHE SCAPER PLIN2 PRRG4 ATF7IP2 ATXN10 NECTIN3 PAQR9 SCN2A BCKDHB EHD3 SCG5 ZRANB3 SLC2A2 CCL15 CALCOCO2 GBP7 ACVR2A CRYZL1 COBLL1 ITIH1 MYNN REL ERCC6 GPR143 ACAT2 CTNNA2 FRRS1 CPN2 ANG LRCOL1 BBOX1 KIF1A EVA1A LNP1 CYP2J2 THYN1 LRRC42 TPMT FGD4 ZFX BDH2 CYP3A43 TPPP2 RSPO2 HADHB CAMKK2 ABHD5 MARCO CADM2 GSTA2 HOGA1 EAPP BDH1 SLCO4C1 HLCS SP3 AR GRHL3 C2orf42 ZNF329 ABCB11 CYP2C9 PPP1R3B FAM229B CYP26A1 GPC6 LRRTM4 KNG1
